Paper: PMC5911273
Source: Rummagene, which extracts columns of genes from supplementary tables. Genes are given as human symbols even where the study used another organism, and not in the table's order.

Column: 702_2017_Article_1729.nxml--Unnamed_2
Caption: as many polymorphisms have been found to modify the risk of the disease (Table **1**)  Genetic factors in Alzheimer’s diseasePathologyIncreased total Aβ including production and secretion of Aβ42 and Aβ40 (Mullan et al. 1992)BIN1CLUIncreased Aβ42/Aβ40 ratio; increased Aβ42 (Riudavets et al. 2013)CR1PICALMMS4A6AExtensive amyloid plaques; Extensive neurofibrillary tangles (typically a Braak score of V or VI); α-synuclein inclusions, especially in the amygdala; Hippocampal sclerosis. Increased Aβ42/Aβ40 ratio; increased Aβ42 (Jayadev et al. 2010)CD2APTREM2
Genes (7): MS4A6A, PICALM, CR1, BIN1, CD2AP, CLU, TREM2
